Paper: PMC9527711 (part 3 of 4)
Gene lists read by software from the paper's tables and supplementary files (Rummagene). Names were converted to human gene symbols, whatever the organism studied; row order is not kept.

Column: NIHMS1833590-supplement-2.xlsx-Lcu-gene
Caption: CD (sCD), 3 acromegaly (GH), 3 prolactinoma, and 3 non-functioning prolactinoma (NFPA) (Figure 1B; **Table S1**)
Genes (1479): SRP72 TFG RALYL FOXK1 SUMO1 BNIP3 TLCD3A TCEAL4 MMUT GNL3 UFC1 TCF25 SPA17 PRELID3B GPATCH4 SS18 NUP98 DCUN1D5 C14orf132 NAP1L2 IFT122 SNRPE RADX TMEM248 KIF9 DNAJC8 SYNGAP1 EEF1AKMT2 MIDN PRKAR2B SLBP EID2 TMEM263 OCRL RRP36 VIRMA NDUFAB1 MAPK1IP1L AP2A2 UQCRB ORMDL1 FAM131A C1GALT1C1 EXOSC9 SNRPC UBE2O R3HDM4 SIAH2 DGUOK TSPYL4 GLRX2 ARPC5L CFAP91 AZI2 CYB561 SV2C KIF21A IFT20 SNAPC1 SMIM13 MIA2 PSD ZNF226 MMADHC IARS1 RABL3 UQCC6 FBXW7 GLA UBTD2 TMEM39A KCNC2 LSM10 HEPACAM2 ARF3 SLC35B3 FKBP11 TUBE1 BZW2 CCDC106 ZSWIM7 PCK1 NAP1L5 TSNAX PHTF1 NEXMIF SLC38A1 ZNF185 RARS1 CDH18 MSANTD4 SLC25A14 CEBPZ AGO2 NRBP1 ZNF529 SPTLC1 OXCT1 H2AZ1 NCALD RNF150 POLR2B BCL2L13 PSMA5 UNC50 ATP11A CLDND1 SEC24D SUB1 MAP2 PMM2 NAB1 PAF1 POP7 SYT17 PRR7 ANAPC13 SRPRA USP36 EMC10 RBBP8 TXNL4A MPHOSPH10 LCLAT1 SS18L2 RNF216 ABHD10 MON2 NAP1L3 SLC39A7 SVIP CDS2 EIF2AK3 SMIM30 CMIP CCT4 LTV1 DPCD BTBD10 RTCB MORF4L2 SLC22A17 MAP2K2 CSTF3 BLCAP EXOSC7 FAM8A1 ZNG1E DMWD RRP15 NLGN1 CEP57 GBF1 ZNF540 BTBD8 CCNH TAF7 CMC2 ANKRD42 PYCR1 MORF4L1 RMP64 RAB9B SIRAL2 CHN1 MAPRE1 PNMA8C GPR27 UCHL1 ORMDL2 CCDC186 HSPA4L NEGR1 ADRM1 RNGTT WIPF2 EIF4A2 RRAGA CLEC11A ZRANB2 ZNF583 INO80C TMEM107 REEP1 ZNF106 PRL IQCB1 SAMD4B SNRNP25 ZFR2 RPS6KA2 CSNK1G1 MRPL55 TMED3 RNMT CRYZL1 SDR39U1 RIOK3 ATXN7L3B PRRC1 THY1 SLIRP EDF1 P3H1 ANKH SYT13 BICD1 GNL1 TTC8 RBAK-RBAKDN UFM1 UBL5 CSDC2 UBAP2L PITHD1 AMPD2 AHCYL1 TSLIG3A MAML3 CARS1 MARCHF3 LSM7 AGPAT5 TMEM165 DCTN1 YARS1 GRIA2 OCIAD2 PSMB3 PIERCE2 COPS5 GSTA4 BAG4 EMC4 MYG1 DMXL2 ARFGAP1 CCDC157 DPH3 SRRM1 GPR153 CXXC5 NOP10 RPRD1A RBM28 CAAP1 POLR2K LAMTOR4 DNAJC12 METTL2B PPP1R11 AKIRIN1 PI4KB KIAA1328 ZNF121 SLC35A2 ALDH18A1 NAT9 CFAP298 TLK1 PES1 ARMCX2 NFKBIL1 TM2D2 DDA1 PHF20L1 ARMCX3 SNRPG SERINC3 SPAG16 MARCHF1 TMEM200A NDUFB4 WDR54 PLAGL1 TMEM126A UNC80 ARG2 A1BG SIX6 ITFG1 SNAPC5 RAD1 TUSC2 PEPD UBE2M PMPCA SPATA24 EIF3J ERGIC1 GATC GOLT1B NELFE GSPT2 JOSD2 FANCL SEC23IP AOPEP ZBTB41 CHMP2B EFNA5 PRPS1 DEDD2 TCEAL3 CHMP1B DCUN1D3 SLC2A13 RANBP2 DDX27 TOR1AIP2 COG6 PAXBP1 CCDC32 HELQ HMCES IFNAR2 POFUT2 SLC41A2 TIGAR TZMP1 CDC40 BCL7B SESTD1 SPCS3 HCCS RABEP1 IFT43 RABGEF1 ELL2 PSIP1 PFDN2 SHB FAM162A PTCD3 C9orf72 EMC9 EIF4E FKBP7 EIF2B2 IMP4 MOB4 CSNK1D CAMTA2 EIF4G1 C2CD4A FAM171B FTO INTU OTUD5 ARC ATF4 GFPT1 ZNF814 GBE1 LRRC59 GAR1 CADM1 EXOG PURA MED4 PAK3 CREB3L1 ZNF580 FAM229B ECD NRXN3 NPTX1 HNRNPDL GOSR2 TMF1 GSTM3 SIK2 POLB MAGOHB RRAGB GCC2 YIPF2 ACYP1 YIPF6 TRMT112 ARL1 TDRD9 EFHC1 EID2B ALPK3 ZNF146 LAMTOR3 SEC13 MANBAL HIVEP1 HBS1L ASNS FNDC9 DXO TASOR2 CGRRF1 POLR2C SLC25A3 RNF121 ZNF667 LENG8 CBX5 TRAF7 ING3 LRIG2 VPS41 NDUFB7 ZFYVE21 TMEM158 MRPS21 NCBP1 SF3B1 CFDP1 ARL3 LARS1 BZW1 TMEM126B C1QBP SEC22A TMEM167A MRFAP1L1 ANAPC5 FGF14 CERK KCNJ6 ECHDC1 NOL4 NBAS SLC31A1 DUSP18 CALU GTPBP1 SCN2A KPNA2 TPM4 CCDC25 DHPS MNS1 AGO3 GNPDA1 PDCD6 QSER1 TM2D3 RTF2 STX16 TMEM151A PRH1 IDI1 KCTD20 PER2 ATP9A GOSR1 RUBCN ANK2 LRRIQ1 SLC25A4 TMEM208 NAALAD2 TTC39B VDR POP4 TMEM130 NAXD CDR2 TBK1 KIAA0513 OLFM2 INPP5F NME7 C19orf53 MAGOH PDXDC1 ARV1 RER1 DIAPH1 MGAT4C KLHDC3 GMCL1 METTL21A PDLIM4 PUS7L SLC39A6 FBXL15 PKIB OSTM1 MEST FEZ1 LPIN2 ZNF587 UBL3 SLC7A1 OSBP LRRC49 DLG4 ARHGAP21 PTBP2 UBFD1 ARHGEF9 BAIAP3 DDX1 VARS1 C17orf107 SRI PTPRN ZCCHC2 SYP FAF2 JAZF1 DHX29 TTC39C ZSCAN18 CCDC184 STX1A TXLNG ZCCHC9 PAICS TVP23B TRAPPC6B ZNF428 PTP4A1 TCEAL9 LYRM9 PIP5K1A PDCD10 TCTN3 RPAP3 NSMCE3 ARFIP2 ANKRD36 CHORDC1 BRD9 SH3PXD2A SEC22B SF1 MYCBP PSMD13 SF3A3 CDC34 ATP5MC1 PLEKHB2 MFSD12 AK6 TSPYL1 GSAP RAB12 PSMC1 ELMOD1 B9D1 ROBO1 CCDC181 POM121 WDR33 NLRP1 MT-ATP8 SRSF11 EGR4 C12orf57 NDEL1 ATG101 ERCC1 LMAN1 ELAVL4 DNALI1 BORCS7 EFR3A PRELID1 TARS3 MORN2 SEM1 LSM5 ZCCHC3 FTSJ1 TOMM5 MRPS33 SUCO RPP14 CNPY2 RPF2 TM9SF4 BBIP1 BTBD6 CCNB1IP1 GPRASP1 ALCAM RGPD5 DCTN4 C4orf33 TMEM9B ZNF593 UBE2B GRAMD1B COG5 PLEKHA1 TMEM45A MACROH2A1 RIPOR2 CCDC30 RAB8A MED31 PFDN1 PKIA ZCCHC17 PARD6A SFXN4 COA1 POLR2L UBE2W TXNDC9 ZC3H15 EPN1 PSMD12 FBXO21 SPECC1 TMUB1 ASCC3 ENPP4 WBP11 ASIC4 ZNF165 SLC4A8 CCT8 COPA VGF LRP1B MCFD2 SERP1 GNA12 RAB6A FIP1L1 NALF1 UBA5 ODF2 B3GNT2 TRMT6 WDR35 TCEAL8 PCNA NDUFAF3 G3BP2 SMIM15 RAB21 TANC2 MTX2 MSI2 SIKE1 CIB1 MAT2A ATP6V0A1 PNMA2 YIPF5 GZF1 TSGA10 MRPS7 MAP3K7 DDX24 SINHCAF COQ10B NIFK MRPL52 KIAA0586 DIRAS1 ASNSD1 ZNF331 SSC5D THRB RAB1A TSPYL2 MPV17 DCAF13 CADM2 EIF5A RPS26 RAB33B PCNX2 RBM8A SFT2D2 MRPS35 ZNF622 MPHOSPH6 ANKRD17 ING5 ACOT7 SLC27A2 ZNF644 MICU1 ESCO1 CRY1 HNRNPA0 METTL6 FAM133A RNF7 HSPE1 VKORC1 SNAP25 TAGLN3 SLC30A5 SNX27 PCMT1 C15orf61 PRDM2 POLR3H RPAIN INSM1 UVSSA RAB18 ZFAND6 ALKBH5 WDR46 TOX4 CLINT1 DLK1 ALG13 RAN SLC25A22 CCP110 TOMM7 MRPL20 MAN2A2 ZNF274 TNFRSF18 GABARAPL1 THADA SACM1L RRP1B PNO1 BCAS2 SYNJ1 CCNA1 KIF5C POLR1C TIMM23B NIPAL2 TIMM10B TM2D1 LRBA BEX2 FBLL1 COPS3 SH3GL2 SYBU ATP5MJ LRP12 RAB3A PPIL1 PTPN2 CAMK2N2 LRRC23 EIF1B ZC3H8 RBIS ARMCX1 UQCRC2 CCDC47 PSENEN WDR13 PHF1 RPUSD2 SDAD1 HTATIP2 AEN LIMA1 AGPAT3 NMNAT2 SLC52A2 MATCAP1 PPA1 KCNK12 MAP2K3 PHYHIP CBARP BEX5 ZDHHC5 HEATR5A ST7 GNG3 ERF ELAPOR1 ODR4 HSPA9 PIANP DNAL1 TRPC4AP NSF CYSTM1 RNF41 UNC13A MAP3K5 RAD51C COPS4 NUDT15 JUND UCHL3 MTREX SNRNP35 FARSA FBXO33 GGCX CAMTA1 PHF5A ZNF891 DNAJB5 CCT6A PGRMC2 C5orf15 NXT1 KHDRBS3 KRTCAP2 GOLGA3 TAF11 ZNF706 BET1L MAPK10 CYCS ICMT CHD5 PIM3 PRPF19 ATP13A3 SRP54 DNAJB2 AKAP9 DLG2 SUPT5H CDC37L1 INIP GTF3C1 SPG21 RAB3C NPAS4 ZFYVE27 TSPAN13 KDELR3 FAM174A DHDDS SWI5 PAM CISD1 CDADC1 CMC1 APIP MAOB OGFOD1 KIF3B SYT4 INO80E BIN1 SCGN FZR1 GABARAP ILF2 DRD2 SCN3B ENTPD6 MED21 SUCLA2 SCFD1 ANKIB1 NAV2 PTPDC1 RTL8C ELOF1 PREPL BSCL2 SYT1 HYCC2 SSBP1 MRPL47 TIMM23 EIF5B ZNF562 VAPB TBC1D20 ACYP2 COPS7A RANGAP1 PGAM1 ZNF536 LMBRD1 PDE8B TMEM8B PLBD2 TRIB3 PHF19 CLDN12 TIMM8B VMP1 EPRS1 GET1 TBPL1 CETN2 ODC1 DKC1 NRGN BCCIP POGZ DUSP26 ENPP1 RSL24D1 SRSF8 SUPT7L SUGT1 ZDBF2 IMPA1 ZNF487 UTP18 ITM2C TMEM67 CSNK1E SRRT CLSTN3 BUB3 RNF212 TAF10 NOP58 PSMB6 VTI1B ANKRD37 GPATCH2L CCND1 SMIM12 ARMH4 SEC62 PSMD6 EIF6 TUB ATP5MG PPP2R3C WDR43 ANXA7 SNRPD1 SESN3 TRMT11 PSMC5 OTUD6B SNRPF PER1 SAFB2 RAB26 NELL2 HAT1 RAB28 C2orf69 TEX9 LRRC8B TSN CFAP119 NTRK2 GK5 KXD1 LMBRD2 ABHD6 MRPL57 PDCD5 EIF2B4 AGPAT1 ZDHHC21 SPEF2 NAPG CENATAC MADD SV2A LSM2 DDX25 ABHD18 CDC23 EMD GPR158 PCOLCE2 UBE2V2 RRP12 RTRAF STXBP5L ASPDH STK40 NUP88 VMA21 NPRL2 MYT1L CD200 CAMKK1 PCGF5 MRPL22 TCEAL7 RAB4A SRA1 RFK MAL2 ATP1B3 MAGEH1 NEMF HNRNPH2 FOSL1 PCSK7 PUS3 NOL7 SNU13 PLCXD3 HABP4 ECEL1 PICK1 HAX1 SENP5 BEX4 ACTR3B PPP2CA ADK SLC17A6 TCEAL5 ORAI2 MZT1 ANK3 GRIK2 GTPBP8 PEX5 PAK6 MAEA GGA1 CFAP184 CELF3 LYRM4 SFXN1 EBAG9 NBEA MBD4 FRA10AC1 PDS5B PFKP ZNF451 ZBTB21 BANP EMC8 PLPP5 CUTA CLGN SLC25A16 UBXN11 NDUFB1 ISOC1 DNAAF4 BET1 BUD31 GMPPB FNDC3A BPGM BAG1 MRPL54 VAMP2 GPSM2 NPM1 SMIM10L1 ATF6B SPATA2L B4GAT1 ISCA1 GNAS VAMP4 AP3B1 RIC3 MGRN1 ALYREF PJA1 CARMIL2 MBTPS1 GNL2 LACTB2 RNF130 XRCC1 TMEM258 DOCK11 TOR1AIP1 SLC6A15 MAGED1 R3HDM2 ZNF26 NRBF2 SKIC3 RIMBP2 LCA5 INPP1 ARIH2 CHTOP LRRC24 RASL10A SLC35G2 CRCP USP14 TOLLIP ABI2 RIOK2 UBQLN1 CCPG1 OPA3 KIF5A TMEM214 TRAPPC2B PANX2 ASPHD1 ETFDH AGBL4 ASB4 PFDN5 GGNBP2 UTP11 NIN EPCIP FAM163A MYL6B GSKIP FAM47E PTS MRPL3 BBS7 SPRYD3 PACRG ARMCX4 PDE10A SACS RALGAPA1 PACS1 SELENOW ZNF711 CFAP95 OSBP2 HDAC8 SNCA RPE SLC17A5 NDRG1 COPB1 ZNF830 RAB22A TNKS FAM167A ATP5IF1 EDEM3 GLMP TCTN1 CACNA1D CHPF2 ZSCAN30 CNIH2 BCAT1 NNAT ENKUR OCIAD1 CPE MRPL11 NDFIP2 SYT5 NAE1 RSRC2 GABRB1 ZNF571 NDUFA5 SRRM3 MAPT PRPF4 GABARAPL2 NCBP2AS2 JKAMP COPB2 KLHDC10 DERA PDSS2 SCLT1 SELENOT C19orf81 PAK1IP1 TXNDC17 RETREG1 PRUNE2 SNRPA1 NSG1 NOVA1 CCDC59 STAM2 COPS8 SEC23A ZNF10 DYNC1I1 KCNH8 POLR2D PDCD2 IK STRAP DTD1 ACTR10 MDH1 ELAPOR2 EIF2B3 DNAJC24 CCDC66 SFMBT2 PRADC1 CDK5R2 TLE4 CELF4 PNPLA8 ISCU DCTN6 NAF1 VPS13A BRD7 AHI1 HPCAL1 SPATA7 PPM1K NEK1 ZNF483 MFSD8 HTATSF1 SPATA33 KHDC4 PRRT2 ZSCAN1 NDRG4 ZNRF2 KSR2 YRDC CCDC174 SELENOO MTCH2 GOLGA2 PSMG3 METTL23 KRT10 RPL26L1 SLC25A32 ELOB HNRNPD ETFRF1 RIN1 ATP6V1D RNPS1 AGAP3 MAP7 DUSP8 MCTS1 PLS1 FAM114A1 SELENOS NDUFAF2 FBXL16 SMYD3 SBDS CWC25 RAP1GDS1 CNTN1 GALNT11 RIIAD1 POU1F1 CDKN1C CWC15 CRYBA2 ZMYND8 TRNT1 TARS1 DLL3 HIKESHI NBDY MLF2 TASP1 CCT2 MED30 WNT10A FN3K PBDC1 MAP3K13 HDAC5 TTC19 PPIG MAGI3 DPM3 COX19 HSDL1 EIF2B5 ARK2C TMEM167B ARHGAP36 HOMER1 MYEF2 PRKRA MTURN ST7L PRRG2 FMN1 DPY19L3 TMEM121 ABCF1 METTL16 GPR180 DENR UBR7 PIP5K1C GAP43 CFAP90 RPA3 CFAP36 ZNF576 DNAJC2 PGAP1 IRGQ GALNT14 SURF2 MAGED2 PCNX4 ZBTB35 CUL4B DCLK1 SELENOH SEC31A GNAL PWP1 OSCP1 KDELR2 NFX1 MRPL15 OSGEP PKD1 BLZF1 SLC6A17 RNASEH1 DNAAF2 TRIM27 PFKM RPS10 CLCN3 ZNF397 THAP7 CIAO2B MAP3K9 SERPINI1 PAPOLA HGSNAT XTBD1 KCNJ5 CDK7 ATP5PD MOAP1 MAP2K4 PTPMT1 DNAJC19 RTN1 DYNLT3 PRKAG1 ADGRB3 PPP6R2 FAM177A1 ERVK3-1 TMEM198 MLX CDK4 LRRC10B CHPF KLHL28 PRPF38A FUNDC2 ZFC3H1 AGPAT4 SELENOK AP1S1 LSM1 SEH1L AKR1A1 IFT57 CENPC FYTTD1 IFT27 PSMB5 NPW TPMT MIB2 PPM1G MTO1 SCOC MLLT11 CNOT2 SUSD4 PSMB1 TMEM41B SPRYD7 ANXA5 NSUN4 MRPL17 SNRNP27 METTL5 CATSPER2 PRKACB TENT5A ATXN2L NECAP1 MAPKAPK5 WDR83OS PSMD7 HARS1 DYNC2H1 CSRNP3 NUDT11 ACD MAZ NOLC1 NAA15 TRIM52 MAP2K1 TULP4 YWHAZ ELP5 RPL31 G6PC3 AAK1 NDUFB6 AP2B1 IKBIP TMEM179 PNN SAR1A GPALPP1 SSU72 C17orf100 NFIC AP3S1 PRPF18 TAF13 BUD23 ZDHHC6 ANKS1B TBL2 ARID3A CCND2 C11orf58 WDR45B GABRG2 SRPRB TMEM87B DUS1L MBIP RBM25 NPTN SPTY2D1 SLC36A4 GTPBP4 SLC35E1 RIMS1 PSMD1 DGKE ZNF248 TOB2 MFSD11 YIF1A ESYT2 ZNF791 COMMD1 SRF XRCC6 ATP7A TERF2IP RNF126 RIMS2 NME1 CCR10 TTC3 PLEKHA3 POM121C HSD17B10 TMEM38B BRIX1 GSK3A CNOT10 SURF4 CES2 GRB2 UAP1 KIFAP3 RPL24 SSB RPTOR SRM EBNA1BP2 ICA1

Column: NIHMS1833590-supplement-2.xlsx-AMBcu-gene
Caption: CD (sCD), 3 acromegaly (GH), 3 prolactinoma, and 3 non-functioning prolactinoma (NFPA) (Figure 1B; **Table S1**)
Genes (2168): COG6 SLC52A2 BCCIP BAIAP3 UBR1 LSM8 PNN AP2B1 DIAPH1 AZIN1 FMN2 GTF2F2 HGSNAT ZNF587 MAT2A SFI1 HPS5 ZNF622 ERC1 OSGEP HSP90AB1 ZNF594 UBR7 TM2D1 ANXA7 ISCU RSPH3 PPP4C SINHCAF RNF7 ZNF667 HEATR5A PGAP1 DLL3 GOLGA3 ARFIP2 SMG7 FAM229B ARMCX1 EID2 CNOT2 MPV17 MIS12 THADA SFT2D2 CARMIL2 CAMKK1 LMBRD2 PRELID3B ZNF540 WDR35 GMPS EIF2B5 RABL3 ZCCHC9 EMC10 CES4A NF1 SLC25A25 CCDC91 HSPBP1 ATP1B3 AGPS BCAT1 PLCXD3 RNF150 CISH SMIM26 RLIM MLX RAB22A GTF2H1 SLC35A1 PHF1 RPL35A DEK SP4 ACADM NIT1 GXYLT1 MKNK2 PCNX2 C14orf132 CUL4B WNT10A CEL KMT5B SS18L1 LIG4 SYP GET1 GH1 GAS2L1 RPL34 RAB1A ZNF428 AFG3L2 ARL1 MAP2K2 FAM131A TAGLN3 NDUFAF3 MRLN RAD23A TIMP4 PSMD14 KIAA0586 AOPEP TTC19 TCF25 DNM1L OGFOD1 PTBP2 RETREG2 DHFR ZNF536 EMD SVIP DYRK1B FAM228B EGR4 PKNOX1 KIF5C PNPLA8 NME7 ZMYND11 TPM4 AKAP9 NAB1 TNRC6C GORASP2 CHDH DDI2 PER3 RASL10A TRIM69 SQSTM1 POFUT4 SLC6A17 ALS2 DCTN4 IFT43 GPATCH4 C11orf58 TMEM167B DLG2 SEPTIN14 PRLR RPL7L1 MYO5B TOX4 NRBF2 RABGEF1 RRM2B NSMCE3 PKD1 SLC35G2 PLAGL1 CGRRF1 ELAVL1 NEXMIF RNASEH1 STRN3 RBFOX3 SUSD4 ZNF248 MAPDA RPL26L1 PSD3 SAMD12 UNC13A PGRMC2 SEC31A CADM1 RBM25 TMEM196 ARG2 SPATA7 EMC4 ZNF562 R3HDM4 DDX10 LRRC4C SH3PXD2A GNA12 RIMS1 MARCHF1 EIF2AK3 TTC39C EIF3M CAMTA2 SIK2 NPRL2 USP14 WDR37 TSGA10 SPPL3 SPATA6 TSPYL4 ATP5PO RRP12 MRFAP1 RNF11 TXNRD2 PRKCZ ZNF106 TIMM9 CFAP144 CDC37L1 C2CD4A CYB5D2 LRRC49 RUFY3 ZKSCAN1 BTBD10 ST8SIA3 DHX40 RNF216 SDAD1 SLC6A15 SEC62 SLC25A3 FEZ1 FBXO16 TUB MAPRE2 PRUNE2 UROD SSBP3 AGO3 HAX1 ASL EIF4E2 TOGARAM1 CCNA1 WDR83OS SAR1A PARD6A BLTP1 KIAA1328 DNAJC8 FNIP1 SKIC3 NDUFB4 FAF2 NCBP1 DHRS12 RAB26 MRPL23 TSLIG1 SNAPC5 ZNF571 GALNT2 ZNF638 SLC7A8 ARV1 ANAPC16 MARK3 COX11 HNRNPF REC8 IFIH1 NGDN GFPT1 PSMB4 TCEAL4 RPL23 SLC39A7 PTS NSF RRP8 RPGR DNAH14 TCEAL8 DYRK1A KIFAP3 MED21 DERA CSDE1 CREB3 SENP2 YARS1 ZC3H12C PFKFB2 GTPBP4 GNAL SS18L2 NEDD4L TM2D2 TULP4 IFNGR2 DHX36 SLC6A8 RUNDC1 SCFD1 THAP7 FICD CMIP ING3 FNDC9 EIF3L EID3 COQ7 PTPN2 PKIA SLC25A16 SLC20A2 TARS1 HCCS ZC3H4 EIF4A2 PAM JUND PVR GGA1 ETF1 PPP2R3C EDRF1 DMXL2 DDX50 AFF2 FGFR1OP2 NDUFS7 ARHGAP21 ZDHHC7 CDK5RAP2 MFSD11 GSPT2 CPE CFAP119 RTCB POGZ CHMP2B SLC25A32 TRMT112 MRPS7 PPP4R4 CFAP91 UNC50 PAK6 MR1 CCNT2 RHOBTB3 TDRD9 ZC3H7B ZNF84 EIF1AX MRPS22 ICA1L NUP88 PSTK GABRG2 ZMYND8 PI4KB RWDD1 RNF113A MBD3 ATG4D GGPS1 SMARCA5 TSLIG3A VPS41 RPL3 EBAG9 HACL2 ZCCHC17 HSPA4L VMA21 MPLKIP FRS2 WDR19 GPATCH2L ZNF189 EGLN1 PFDN2 SLC7A1 POLB NAE1 DNAJC2 SEC22B KLHL20 XRN1 CELF1 TRIR KLHDC10 RPL6 A1BG LRRC8B BCL2L13 OLFM2 CCNH TASP1 PIN4 SCN3A NAB2 NDUFA3 NPM1 AHCYL1 SNRPG EBNA1BP2 RAB3C TUBE1 FAM8A1 IFT52 SCGN ASNSD1 BSCL2 ZNF669 SRF ATP5MC1 TXNL4A DUSP18 FGF13 DNAAF4 HIVEP2 DDX46 STX1A UBP1 MRPL48 DALRD3 AZI2 TMEM198 MCEE PRPF39 ELP5 TMEM209 BEX4 SIX6 FBXL17 ANKHD1 CPPED1 SNRPF NR3C2 AIM2 AGBL4 NCBP2AS2 DCAF16 TMEM38B TMBIM4 RBAK-RBAKDN CRYBA2 EPC2 ICA1 ABCF1 CRB3 ATRN NME1 POLR2K MAGED2 HSD17B10 SRI PCSK7 HNRNPA0 SVBP DCLK1 PEBP4 GTF2H3 FRA10AC1 RNF170 ANKRD37 SF3B3 CEBPZOS BTG2 RNMT RAB9B BEX2 MAN1C1 MTX1 CSTF3 NAV2 ZDHHC6 SFPQ FIS1 NT5C2 MIB2 IDI1 EIF3H NTRK2 APIP SRM ITSN2 ST7L SEC13 MAP3K7 DYNLT3 SUB1 SIRAL2 ZFR2 SLC30A9 MRPL17 UQCC4 ST7 MDN1 ACYP1 NAPA BMS1 SPATA2L ACYP2 SLC41A2 IPO7 SUCO SLC19A2 IFTAP TMEM208 DLG4 YIPF2 SYT5 BCAS2 HECTD1 RPL36AL EMC9 GJD2 TCEAL3 RWDD2A NECAP1 DOP1A FAM177A1 MRPS35 UBE2D1 LYRM4 NOL4 CBARP VMA12 SSB CCDC66 TMEM125 MTREX RPS10 RUSF1 KCTD7 KDELR2 HELB PPP1R11 YIPF6 CADM2 RNF103 CFDP1 PCNX4 MICU1 SMIM10L1 TTC9C TMEM263 MAGEH1 ACVR1C ARHGEF33 DCUN1D1 UBR3 SMIM29 SERTAD2 CAMK2N2 PNMT SNRPE NBEA RPS21 NELFA IRGQ IFT27 KBTBD6 LRCH3 COQ6 JKAMP DNAJC27 CDADC1 ARC SGCE INO80E PRPF19 EFHC1 STRAP ELP2 KBTBD7 LDOC1 C1QBP DNALI1 RBIS SLC2A13 COA1 KRIT1 LPIN1 SRA1 PSMC5 CCDC47 POLR2B BPGM ENTPD6 ITCH MBD1 MORF4L1 NDUFAF2 KLF16 PCGF5 NUDT11 PRPF4 OXCT1 ASIC4 MFN2 AFDN AK9 XRCC1 SEC24D EIF2B2 ITFG1 SNRPC TMEM179 UBR4 NARF AARSD1 RRP36 GPKOW ATG12 SGCD CYREN TXNRD1 BTBD8 WDR46 PJA1 GGNBP2 ABI2 ATMIN TCEAL2 TMEM170A SPRYD3 PDCD5 THAP6 LRRC10B MTA3 NNAT FAF1 RPS6KA2 CFAP263 ANK3 NUP54 ARID3A EIF2AK4 RAB3GAP1 TOMM7 ZC3H15 STK40 TIMM8B MACO1 BRAF LZIC APOL2 CENPC CELF3 PCK1 HELZ RIMS2 RNF41 KAT5 RPL24 BNIP1 IFT46 HDAC5 DXO BCL2L11 UNC80 KTN1 ANKS1B SUGT1 NFKBIL1 PTPN4 VKORC1 VAPB NSUN4 TTC3 NAALAD2 RBPJ ENPP1 SERP1 CFAP70 CCDC186 SDHAF2 POLR2C RTRAF UCHL1 TTBK2 XRCC5 STUB1 MYL6B STAM2 RPUSD2 MRPL27 HSPA12A DHX33 SLC25A14 FAM174C NOL9 ZNF331 RIIAD1 TNKS GABRB1 SNRNP27 CAAP1 PER1 LYSMD3 EIF3J CAMSAP1 GABARAP LIMA1 GNAS GTF2IRD2 ENOX2 HTATSF1 ARL3 CAMK2N1 SESN3 NELL2 NOVA1 BEX5 MAN2C1 CCDC59 MAP7 ZYX KHDRBS1 TM9SF2 TRAPPC1 DROSHA EIF3A RALGAPA1 BRD9 CHPF MED30 ATP5F1E XPC SRPRB SMIM15 CYP46A1 SERPINI1 ATM SMIM14 VPS13B TAF10 SMIM12 VRK3 HES6 IFT172 CCND2 NOP58 AP3B1 ACADSB IREB2 FASTKD2 NIFK ZNF776 PKIB XPO6 CELF4 EML2 ZNF397 IARS1 C6orf89 ANP32E CEBPZ DRC3 BRIX1 RUBCN SYS1 GLA RBM8A SLC25A1 SREK1 HINT1 WHR1 TAF7 POU1F1 FAM76A ZNF226 SERPINB8 TCTN3 UQCRQ TMED8 TRUB2 TRA2B METTL21A SLC22A17 EIF1B PCMT1 IFT122 CHD5 COX4I1 MAPK14 ZNF688 TYW3 SEM1 VPS37A DRD2 ZBTB37 MMADHC NUBPL RAD51C BCL11A EIF2AK2 CREB3L1 CDC27 FAH REEP1 RBM15B APOL4 FFAR4 CEP126 CHORDC1 VARS1 ING5 MSANTD4 ST13 CFAP36 CCT8 AGPAT5 KHSRP LCLAT1 RRAGD DNAL1 NDUFB7 RANGAP1 WDR20 PRPF38A MFSD8 SYT4 C12orf57 PTP4A1 KIF5A AKIRIN1 PHKA2 MAP2K4 FOXK1 DDX25 STAU2 MMGT1 BAG1 NUDT2 SMDT1 NPAS4 GOLT1B G6PC3 OSTM1 PTPRJ HNRNPDL RTL6 DMWD CCDC93 FLCN RPS25 RNF212 NRGN HNRNPA3 DNAJC7 CCP110 MAP3K14 HLTF EPC1 SLC35E1 SPRED3 LRRIQ1 SNX27 SS18 KCNK12 TMEM219 BUD23 CACNA1D NIPAL2 MAGEL2 DNAAF1 CCPG1 SCO1 CCT2 DIS3 NUDT21 CHPF2 CMTR1 ATP5MF CIRBP VDAC3 PTCD3 KIF9 GOLGA2 SLC35E3 ANKRD54 UBQLN1 SRSF8 SPTY2D1 HYCC2 DHRSX MIEF2 MTURN SRP54 CFAP184 AGO2 WASHC2A ZC3H8 PDE8B NEFH PSMD12 MRPL22 CLASP2 CDIP1 EPM2AIP1 SAFB2 SNRPA1 METTL5 ATG2B WDR1 CFAP410 SMARCA1 MGRN1 ZCCHC2 MYCBP ZNF573 TRIM52 BTBD19 TAF13 EEF1AKMT2 PAPPA2 KHDRBS3 GPAT3 SYT1 ENDOG C1GALT1C1 GPX7 PUM1 TM7SF3 DGUOK CCND1 ZNG1A ZNF207 ICMT ARMCX4 FBRS SNX25 ERG28 TOPBP1 PSMG4 TRIM44 MRPL20 STX16 PEX5 COX7C KCNJ3 KCTD20 TRIB1 EIF2B4 TMUB1 RC3H2 SF3A3 EEF2KMT SLC17A5 PPP1R1B CHMP1B MRPS21 TTC5 DCTN1 NSA2 U2SURP TRPC4AP MCTP2 MRPL55 PLEKHM1 SPCS3 BAK1 SCNM1 NEK1 RPAIN SLC12A6 TCEAL7 SLX4IP BBS7 ANKRD36 GHRHR GATC TP53BP1 THEM4 MCFD2 SF1 STXBP5L C4orf33 ZNF165 AGPAT1 VAMP4 SCN3B RBBP8 RPL38 ZNF605 SPG21 CMC2 PAK3 C2CD4B RABEP1 COP1 GAN ODC1 SUMO1 TM9SF4 WBP11 GPR158 STAT2 SUPT16H FBXO33 TSPYL1 CARF POGLUT1 COPS4 IKBIP PAICS EVI5 RPTOR PSMD1 APBB1 DNAH5 KCNH8 FMC1 DDAH1 DNAJC12 PSMB6 CCT6A CNOT4 SPAG7 BSN COPS2 RBP4 CDC50A CNOT10 TMEM126B TINF2 SV2C GZF1 GRIA2 RPL17 MFSD6 ANKH OSBP GOSR1 SPATS2 VPS13C MMP24OS TARBP1 WDR26 UBE2Q1 ABHD18 HIPK1 CDC40 MRPS18C TRAPPC8 METTL16 GET3 TCEAL5 BRWD1 CDKN1C TASOR2 ZSWIM7 TFDP2 ZNF576 SFSWAP CES2 GNAO1 CIMAP3 DPCD MTO1 SH3GL2 HNRNPH3 DRC4 SELENOT POLR3GL RER1 BRWD3 EIF4G1 LRBA IGIP PIGP ATP5MJ ASCC3 IGSF22 HADHA AMD1 JAZF1 SLC35A2 B3GNT2 PPP3R1 PPP2R1B TBC1D32 CEP85L NDUFB1 CTNNBL1 PRKAR2B TRMT61B SUGP2 UXT USP34 DEMA1 SLC17A6 NDRG1 VPS13A CPSF7 MNT TOP2B MIDN PUS7L RAMAC BUB3 PACRG LRRC59 ZNF33A DYNC2H1 OSCP1 RIPOR2 FAM169A ARMCX3 YWHAH LMAN1 NAGK CLPB CORO1C KIAA0513 HBS1L PER2 TRIB3 HAT1 TMEM158 UTP11 EDF1 CCDC144A DUSP8 ARPC5L ARHGAP36 ARHGEF35 MRPL2 PURA PTPN23 EIF2S1 INPP5F BET1 MAP3K13 EIF5A CIAO2B PSMC2 LSM7 NAA20 NUP42 PPM1K NMNAT2 CNTN1 SSU72 ZNF185 TOMM20 MCF2L2 ATXN2L KSR2 UBAP2L MIDEAS TMF1 TMEM129 ZNF451 CCDC34 TADA3 AGAP3 NPTN CBX4 GPR153 WDR45B NIN MRPL33 PSD PPP2R2D ZNF593 DCUN1D5 ATXN7L3B TANC2 AAK1 TMEM67 PLBD2 RPP14 NDUFAB1 PCOLCE2 ASH1L SLC16A9 ITM2C ANKRD42 POM121C ATR UBE2M TAX1BP1 BAIAP2 CXXC5 TMEM150C VPS29 DYRK4 CCT7 NUDT9 CCDC32 ALG13 ATP6V0A1 GNB3 GAR1 ZNF274 CEP57 SLC25A26 RPS6KA5 CFAP210 ETNK1 NELFE YIPF5 SEH1L ZNF26 IMPA1 HIF1AN TOR1AIP1 CAND1 TIGAR OARD1 SDR39U1 INIP EIF4A1 MRPL12 MEST SLC35C1 SDHAF4 TRMT1L UCHL3 HECTD4 NAT9 ETFRF1 MYCBP2 TLCD3A TMEM258 COX19 TAF9 ZDBF2 MTERF4 DEPDC5 HAUS1 PRRG2 C19orf81 AFF4 FKBP11 ANKRD17 NAA15 CHN1 TPMT ZBTB21 EMC8 NEGR1 COPS8 CAPSL RNF139 BCL2L2 SWI5 ZNF827 RTL8C ZNF121 CDR2 SRSF1 POLR2L ATP5PD ERVK3-1 KIF21A MZT1 ASF1A ALCAM ILF2 DDX55 MAP2K1 PMPCB EPCIP AASDHPPT CERK PABIR1 KCNJ6 UBA5 GGCX BIRC6 MAN1A2 NCR3LG1 DCDC1 RNASEH2C NAP1L5 LSM2 TMEM11 LYRM9 SELENOK SUPT5H C11orf71 TTC8 C12orf43 CDK5R2 IRS2 MPHOSPH10 CFAP90 BAG4 BUD31 OLFM1 MBTPS1 DCTN6 SPICE1 PNMA8C RRAGA MYT1L RAB39B PSMD7 ZNF426 FNDC3A PSIP1 CDK1 MED29 ACOT7 NSG1 BET1L SRRT TSPAN31 ARPC1A ECD ARMCX6 PURB SGMS2 B4GALT3 STX8 NKAP PIM3 CWC15 UVSSA SUPV3L1 NAF1 RTL5 TNFRSF12A TSPAN13 BLZF1 SNRPD2 ACTR3B ZCCHC3 RNF111 COX6B1 DNAAF5 SPRTN GSTA4 PJA2 PNKP TAF6 ZNF146 ZDHHC20 BORCS7 MEGF9 SLC25A22 DLGAP2 SV2A DNAJB14 ZNF711 CBX5 IFT57 HARS1 ATCAY MRPL54 PAF1 TMEM121 GPR162 CACYBP RNF220 ERRFI1 SLIRP ACOT8 NOL7 PRL MAPK6 ARL8B CEP162 ENKD1 C17orf75 DNAJC24 ZSCAN18 SMPD3 RPAP3 SOCS1 UBE2W MYEF2 CACNA2D1 FAM171B CISD1 DCAF13 CSRNP3 NME5 RIMBP2 FOSL1 MAPRE1 MATCAP1 SLC31A1 COPS3 WDR13 BCL7B EXOG PHKA1 ENY2 PHYHIP SUCLG1 DPH6 GBF1 ZNF365 GTF3C1 TCTN1 DCAKD TLN2 DDX24 FZR1 ZNF441 ERCC1 MED4 MRPL15 ESYT2 SLC4A8 COX7A2L BLCAP CLDN12 GABARAPL1 ARL13B GNPDA1 SF3B1 RAP1GDS1 TRMT6 TRNAU1AP ALDH1A3 HERC3 SMARCA2 PAFAH1B1 RPH3AL COX14 PREPL ZFAND6 AP4M1 ZBTB35 ASAP2 ATOSA UBE2V2 ZRANB2 HUWE1 RIPK1 ZNF10 FXR1 PCIF1 SLC26A2 ANXA5 MRPS33 ZNF91 SKIC8 TRAPPC2B ADK FMN1 ELOF1 MGAT4C GNG3 EIF2A HSPA9 SRBD1 RAB28 PEX26 GSE1 NKTR RPL36 SLC27A2 HSD17B4 PIP5K1C REPS1 YIF1A PNMA2 THRB FANCL YWHAZ EIF3K SPA17 HABP4 SMYD3 ATP6V1H ACD MRPL42 ZNF561 NPC1 SCN2A CDK7 CRYZL1 HSPA13 SLC30A5 PLPPR4 XPO4 RALYL CNIH2 ARMCX2 MAP3K5 TMEM248 FBLN7 NCALD PTRH2 YBEY BICDL1 COQ10B EFNA5 SYBU PIP4P1 ZNF37A VDR FAM174A SECISBP2 ERF SHB ZBTB11 AP1S1 SEC16A GSAP RBM6 ROBO1 RPF2 RTN1 PPA1 RSL24D1 NDRG4 DPM2 CFAP46 RBM28 SCLT1 CWC22 MIA2 MYO15A HOMER2 PSENEN SLC9B2 ZCCHC7 GPR155 ORMDL1 ASPSCR1 MCTS1 ATG101 TCEAL9 RPS4X MORN2 MACROH2A1 OSBP2 PIANP GNL3 MAN2A2 SLC2A1 SENP5 VAMP2 RPL8 HTRA1 ZNF664 PPIL4 SRSF11 TBC1D24 PITHD1 CDV3 ORAI2 THYN1 OCRL ZNF706 CEP95 KPNA2 RPL35 NFIC MAGI1 RNF130 LETMD1 AKR1A1 SLC45A4 GSTM3 CSNK1D LONP2 ALKBH5 PEDS1 MAPK10 WDR43 HOOK2 RBM48 R3HDM1 PFKM CPEB1 MAGED1 RAD1 MRPL11 CLCN4 ZNF281 TTC14 CDH18 PPWD1 RTN4 FBLL1 POLL OTUD6B FGF14 RAB21 HELQ TPPP AMPD2 BRD7 WDR11 DHDDS RTL8B CBFA2T2 DAXX DYNLL2 EIF5B EGR3 CDKL5 PWWP2A DPH3 ARF3 PSMB3 ANTKMT RABGGTB TMEM222 NAXD ZDHHC21 SNX2 MRFAP1L1 OSGIN2 NR2C2 GPRASP2 SELENOF COMMD6 MED19 NFX1 PSMB5 ZNF559 EXOSC1 LSM10 NAP1L2 MTRFR CUL1 RSL1D1 NALF1 ALPK3 MPHOSPH9 COPS6 CRY1 LACTB2 ELAPOR1 RPL41 ACTR1A HPF1 SPAG9 DENR UBR5 FBXO21 DUSP3 PANX2 XRCC6 SBDS IL6R TM2D3 ODF2 LARP7 MRPL40 TP53INP2 EIF3E USP9X SLBP UBN2 CSNK1E RAB3IP MAP2K3 MEPCE VMP1 BZW2 ERCC6 PMM2 MRPL3 TMEM131 ZNF324 ATP5IF1 SLC39A6 AK7 CCDC184 TIMM17B NSL1 TIMM50 TRMT11 DNAJB2 CNPY2 CCSAP B9D1 ZNF483 CBX6 SMPD4 EIF4B TERF2IP PNO1 CTNNBIP1 PSMD6 EIF5 HMGA1 PFDN5 TIMMDC1 SCAF4 CYSTM1 TAF11 SYNGAP1 NPW CFAP221 MIPOL1 PATJ RALGDS OCIAD1 ZNF335 TMEM33 B4GAT1 CAPN7 POLR1C MBIP ACBD6 KPNA3 SYT13 GPRASP1 CNR1 FGFR1 CADM3 CNOT1 PDLIM4 SMG6 BBIP1 NDEL1 SFXN4 TENT4A SPATA24 TMEM41B PES1 COPS9 SMG1 MAP2 MTUS2 ANK2 PIK3R4 ZZEF1 ZBTB20 IPO9 KLF10 FBXW7 CCNB1IP1 RNPS1 TENT5A UBE2K GABBR1 MAPT MBD4 PSMC1 MYG1 FAM89A CYB561 MAP7D3 CFAP47 ZC3H18 ETFB MMUT CCDC174 TMEM9B PPM1G DLK1 PPP1R12A C9orf72 RXRG UBXN11 DDX1 NLRP1 CFAP95 ARIH1 KCNJ5 CYCS SELENOS ANAPC5 RNF145 KCNC2 FAM167A RANBP2 PDXDC1 RABEPK HCFC1 ELAPOR2 MRPL30 MAEA POP4 LENG8 UQCRC2 CLSTN3 RABL2B GDAP2 PPP6R2 SRRM1 CERCAM WRAP73 TRIM4 SNRPD1 WDR54 MRPL52 FAM204A PLPPR2 SNRNP200 P3H1 SLC10A3 INTU MBD5 BCLAF1 CDK4 COG7 RPL37A LRP12 RAB14 N4BP1 DYM TTLL7 ASNS TEX9 GH2 PMPCA PLEKHA1 SLC44A3 BNIP3 CHUK CFAP298 ZSWIM8 QRICH1 FYTTD1 COMMD1 SERINC3 POLR2D TMEM165 CDK10 PUS3 ENO2 GK5 COPS7A AHI1 MTA1 RSPH1 LTV1 DPY19L3 SRSF10 SPIRE2 TUBGCP5 NALCN KCNMA1 GTPBP1 ARHGDIA PPP1R2 SNU13 KDSR QSER1 SYNRG PPP2CA NXT1 FBXL16 NMRK1 WDR7 ISOC1 MPHOSPH6 FBL KIF3B MORF4L2 MED31 LRRC23 ADRM1 EPRS1 NUP98 DNAJB5 ATP13A2 DRAM2 RERE HIKESHI DYNC1I1 NDUFB6 EP400 PCF11 SLIT1 CD79B DCXR CALU ERICH1 SSBP1 CETN2 RIOK3 IFT20 IKZF4 GNL1 GPATCH8 E2F5 COX7B TTPAL NUDT15 DNAJC19 HIVEP1 PTPRN SAMD4B PSMA5 SCOC NPTX1 KLHL28 SLC25A4 SYT17 LONRF2 UBQLN2 ASB4 DYNC1H1 TBPL1 GNAZ PRRC1 DDIT3 TMEM107 GOSR2 KCTD10 NOLC1 SEC23IP KLHL12 COG4 STXBP5 PCP4L1 TMEM39A MAPK1IP1L PYM1 MRPL50 MSI2 RPS28 NUS1 EIF2S2 TFG NEMF CACFD1 INSM1 PDE10A AP2A2 RPS26 EGR2 DNAH7 ATP5MG RBM39 KARS1 GTF2F1 LSM1 DNAJB11 SRP19 HDAC2 SKIL RPRD1A NRDC ZNF655 RAB3GAP2 ANAPC13 GSKIP MAK YRDC ENSA AGO1 PRPS1 SPAG16 CCDC25 KBTBD3 FAM133B ATF4 SLC36A4 CWC27 EXOSC7 EIF4E SMPD1 JOSD2 B3GALNT1 BICD1 YAF2 CADPS MYO9A DTD1 ZBTB41 LZTR1 RTF2 MLF2 SDHB MKRN1 PIAS2 POFUT2 SNRNP40 SURF4 PRH1 TIMM10B FAM13B FAM162A H2AZ2 ZNF766 TMEM200A DNAJC30 ASPHD1 NBAS POLR3A SMARCAD1 TXLNA VGF TMEM126A PSMG3 DCUN1D3 STK33 THRAP3 JARID2 TAF2 PLEKHB2 HSDL1 SRPRA CHML BANP OPN3 CAPRIN1 MRPL57 NAPG ATP6V1D TSN UQCRB PDHX SKA2 ATP7A DHPS ZNHIT6 KCNK1 KDELR3 TRIM33 CEP295 HSPA14 CEP41 TNKS2 TOR1AIP2 ELMOD1 ARHGAP35 RBBP5 ELOB CATSPER2 SERTAD3 GMCL1 ZFAND2B ARK2C TMEM45A UBL5 RGP1 SMCO4 UBE4B TNFRSF18 RPL4 PAPOLA CMTR2 PHTF1 PRELID1 ZDHHC5 ABHD10 PIERCE2 PDCD6 FAM217B SNTG1 NLGN1 RPA3 TVP23B RASD1 VTI1B RPL5 KIF22 LSM12 C15orf61 CNTN2 RAF1 TSPYL2 P4HA2 POLI PSMB1 DCUN1D4 RRAGB RPL31 SSC5D CCR10 CLCN3 CARS1 GABARAPL2 RAB3A RXYLT1 MON2 DPY30 ZNF140 USP24 TMEM167A TMEM218 STX12 B3GALNT2 MPP7 ZNF548 PABPN1 PDP1 DOT1L SPECC1 GCC2 UBL3 ALYREF RFC1 SRP72 KRTCAP2 TMEM175 TNRC6B SERPINB1 LRPPRC NDUFB3 TOB2 CLGN SUCLA2 PPIG DOCK11 RPL36A METTL23 PLEKHA3 EIF4A3 LMO3 ZNF33B NSMCE2 MRPL47 MED23 ENTPD4 CSPP1 FN3K ZNG1E KLHL29 AURKAIP1 HTATIP2 OTOS CCDC181 PRKACB TXLNG WDFY2 HERC1 PHF20L1 GTPBP8 COPB1 UBE2B ISCA1 PTN SLC25A40 RSRP1 SYT10 NDUFA5 GLRX2 TGFBR1 RIC3 WRNIP1 TXNL1 TMEM8B GNL2 ABAT CCDC157 ZFYVE21 CDS2 H2AZ1 NDUFV1 LRRTM3 PLS1 ADGRB3 HNRNPH2 TAF1D ZNF791 EID2B SERP2 TCF3 ELAVL4 ARIH2 RHEB DKC1 MAD2L1BP TTC32 RPL22L1 BBX MAOB MAL2 MNS1 MAPK8 BTAF1 CRYL1 WDR17 CLINT1 VPS37C

Column: NIHMS1833590-supplement-2.xlsx-UNCcu-gene
Caption: CD (sCD), 3 acromegaly (GH), 3 prolactinoma, and 3 non-functioning prolactinoma (NFPA) (Figure 1B; **Table S1**)
Genes (295): SLC25A14 CCNB1IP1 ZNF562 CCND2 CCDC30 SLC4A8 C2CD4A BTBD8 RPL35A BEX2 NEXMIF TEX9 DTD1 NUP98 NAALAD2 RAP1GDS1 SNTG1 GOLT1B PER2 GNAS ZNF274 CCNA1 RIMS1 NDRG4 SRSF8 MAPRE1 DIAPH1 SLC7A1 TTC39C JAZF1 LRRC23 ZNF10 TMEM158 TM2D3 EBNA1BP2 MAPK10 MIDN RPL5 PNMA8C MRPL20 ACOT7 CADM1 COPS7A CFAP210 PRKAR2B ARC CELF4 GSTM3 NNAT SIX6 KCNJ3 TTC19 CMIP NTRK2 PRUNE2 BTG2 SYBU CERK DOCK11 ISOC1 FOSL1 NELL2 MTURN AHCYL1 NOVA1 CCNH RNF212 ZBTB21 GNG3 EGR3 PDLIM4 ANK2 CAMTA2 CFAP184 TTC8 ARHGAP36 CSNK1D VDR EGR4 ALPK3 NAP1L2 MAT2A C1GALT1C1 ZFR2 HGSNAT MORF4L1 SYT17 MAGED2 TLK1 KIAA0513 SERPINI1 PLAGL1 ANKS1B MZT1 FNDC9 MGAT4C RPS25 REC8 CFAP144 NXT1 TDRD9 SRF MAP3K5 ZFAND6 ZMYND8 CLCN3 KCNH8 CCDC181 ZNF667 ING3 FAM167A MFN2 KIF5A TCEAL9 GTF2F2 CADM2 TUB RPGR ARFGAP2 RPL10A RPL24 DUSP18 SLC25A3 ATXN7L3B PTPN2 PARP2 LRRC49 NMNAT2 PCK1 ENPP1 PGAP1 PRL CCDC59 PARD6A TLE4 CNTN1 CACNA2D1 EFR3A TRAPPC2B ADK ELAVL4 PER1 ZBTB20 FAM171B SCGN MYT1L STX8 CENPC TMEM67 EIF1B PLCXD3 TULP4 REPS1 MAPK8 MARCHF1 ZNF428 MORF4L2 AGPAT5 EFNA5 GABRG2 RBP4 NPAS4 SLC25A32 RPL34 CLGN TRAPPC2 ZNF331 MYO15A FGF14 MEST GTPBP8 BCAT1 MAGEH1 ALCAM ASIC4 PTN DNAJB5 KIAA0586 POU1F1 SUSD4 MNS1 CDC37L1 C9orf72 SCN3A ELMOD1 HOOK2 SV2A GABRB1 SCN3B LRRIQ1 CRY1 NLRP1 SMIM10L1 LYPLAL1 GPRASP2 CSRNP3 GH1 MFSD8 ERF VAMP4 EGR2 ANKH ZNF483 SERTAD3 PAM SYT10 PKIB PCOLCE2 COQ10B FAM133B CDK5R2 RAB3C SLBP COMMD1 BAIAP3 PRPS1 SGMS2 HTATSF1 ETFRF1 KHDRBS3 DYNC2H1 DUSP8 ODC1 TOMM7 C4orf33 H2AZ2 BEX5 TSPYL2 FBXO34 NSG1 PNMA2 SPTY2D1 TOB2 SESN3 RAB9B DERA LMO3 SYT4 CLSTN3 JOSD2 C14orf132 PTBP2 LIMA1 DIO2 NSF NME7 TERF2IP GABARAPL1 PFKM TAGLN3 JUND SIX3 TMEM150C PPP1R11 RPL22 SBDS SRPRA ROBO1 KCNJ6 DLG2 ZBTB35 SPATA2L BZW2 GNAL PDE10A UCHL1 EIF4A2 SKIL KIF5C RPL6 NIN DCLK1 IFTAP SLC17A6 GABBR1 GSTA4 VMP1 THRB EXOG TPM4 TOP2B TMEM45A CDADC1 LRRC4C SYT1 ISCU PLBD2 DNAJB11 SYT5 DLK1 RNF150 TRMT11 CLDN12 FGF13 MTERF4
